Source: Rummagene, which extracts columns of genes from supplementary tables. Genes are given as human symbols even where the study used another organism, and not in the table's order.

Genes (8): GLI1, GLI3, PTCH1, SHH, GLI2, GAPDH, METTL3, SMO
Column: fcell-13-1674339.nxml-TABLE_1-Gene

Paper: PMC12521280
